Paper: PMC1860056
Gene lists read by software from the paper's tables and supplementary files (Rummagene). Names were converted to human gene symbols, whatever the organism studied; row order is not kept.

Column: ar2103.nxml--Molecule
Caption: Better termed a 'multipotent mesenchymal stromal cell', such a cell should be plastic adherent (**1**)  Phenotype of mesenchymal stem and progenitor cellsPositive in MSCsCD13CD29CD44CD54CD58CD59CD61CD71CD72CD73CD90CD102CD105CD106CD109CD140bCD164CD166CD172aMHC class-ISTRO-1BMP R1CD271Negative in MSCsCD3CD11aCD14CD15CD28CD31CD33CD34CD38CD40CD40LCD45CD80CD86CD117CD133CD144MHC class II
Genes (27): ALCAM, ANPEP, CD109, CD164, CD28, CD33, CD38, CD40, CD40LG, CD44, CD58, CD59, CD72, CD80, CD86, CDH5, FUT4, ICAM1, ICAM2, ITGB1, ITGB3, KIT, NGFR, PECAM1, PROM1, TFRC, VCAM1
